Paper: PMC7286460
Source: Rummagene, which extracts columns of genes from supplementary tables. Genes are given as human symbols even where the study used another organism, and not in the table's order.

Column: CAM4-9-3786.nxml--Unnamed_0
Caption: "helpers" of breast cancer cells, which promote the malignant evolution of tumors. For example, CCL**2**  Drug studies targeting chemokines/chemokine receptors in breast cancerCCR2CCR5CCL2CXCR2CXCR4Balixafortide + EribulinGST‐NT2 1MPAMD3465CXCL12‐CXCR7
Genes (12): CX3CL1, CXCL8, CCL18, CXCL16, CCL2, CXCL12, CXCL6, CCL5, CCL25, CXCL1, CXCL10, CCL28

Column: CAM4-9-3786.nxml--Target
Genes (5): CXCR2, CCL2, CXCR4, CCR5, CCR2
